Paper: PMC10165358
Source: Rummagene, which extracts columns of genes from supplementary tables. Genes are given as human symbols even where the study used another organism, and not in the table's order.

Column: EMMM-15-e16877-s016.xlsx-Sheet2-Dataset_EV4_List_of_28_TFEB_TFE3_target_genes_significantly_upregulated_in_BHD_tumor_samples_and_downregulated_in_UOK257_cells_silenced_for_TFEB_or_TFE3; EMMM-15-e16877-s009.docx-0-Gene
Caption: RNAs that target TFEB or TFE3 for silencing, or with control vector (sh‐Luciferase) (Fig **EV4**)  Dataset EV4  Click here for additional data file
Genes (28): TPP1 SOAT1 UTP20 IGF2R ATP6V1C1 CSTB GNPDA1 RRAGC ATP6V0E1 SLC6A8 SPRING1 MFSD1 SLC38A7 ARL8B RAB7A GPNMB SQSTM1 ATP6V0B GAA GRN SLC20A1 ARFGEF2 BHLHE41 VPS26C GNS SLC38A1 GNA13 G0S2
